Gene lists read by software from the paper's tables and supplementary files (Rummagene). Names were converted to human gene symbols, whatever the organism studied; row order is not kept.

Genes (17): BRCA2 CSMD1 CSMD3 DNAH17 DNAH7 DNAH9 FAT1 FAT2 FAT3 FAT4 FREM2 HERC2 MUC16 PCLO TTN XIRP2 ZAN
Column: leu201669x6.xls-Sheet1-Supplementary_Table_S5_Genes_excluded_from_mutational_analysis_due_to_large_size
Caption: Click here for additional data file

Genes (108): AARSD1 ABCA7 ADGRB2 ADGRF4 AKT1 ANKUB1 ARHGEF6 ARID1A B3GNT5 BRCC3 BTBD9 C1S CABP1 CDH20 CEBPE CENPF CEP290 CHAC1 CHST5 CIITA CLSTN2 COL11A1 COL22A1 COL5A2 CSMD3 CTSL CYP11B2 DCHS2 DENND5B DMD DNAH17 DUSP14 EGFLAM EIF2B3 EPHA2 EXD3 FAM81B FAT1 FLT3 GABBR2 GPRIN3 GRIP2 GTSE1 HK3 HSPA12B HUWE1 IFITM5 IGSF8 JARID2 KAT6A KHDRBS2 KRT36 KTI12 LCK LPL LRBA LRP1 LRRC15 LRRC4C LSR MAP3K9 MEGF8 MIA3 MLPH MTNR1B MUC16 MYO18B NEXMIF NNT NOD1 NRAP NSD1 OR8S1 ORC2 PAM PARM1 PCDHA7 PCDHB16 PCLO PIRT PML POLE PPP1R12B PROSER1 PTPRB RAB20 RBM39 RBSN REG3G RELCH RPGRIP1L S1PR1 SACK1H SH3TC1 SIX3 SLC6A20 SPMIP10 ST7L TLL1 TRIM69 TYRP1 UBXN11 USP1 WT1 XIRP2 ZFP92 ZNF548 ZNF878
Column: leu201669x3.xls-Sheet_1-Unnamed_1
Caption: Click here for additional data file

Genes (49): AARSD1 ABCA7 ABL1 ABL2 ADGRB1 ADGRB2 AKT1 ALKBH2 ANKUB1 ARHGEF12 ARHGEF6 ARID1A ARID1B ARID2 ARID5A ARNT ASXL1 ASXL2 ASXL3 ATM ATP12A ATP1B4 ATP9B ATRX ATXN3 B3GNT5 BAP1 BCL6 BCOR BCORL1 BCR BMI1 BRAF BRCA1 BRCA2 BRCC3 BTBD8 BTBD9 C1S CABP1 CACNA1E CAGE1 CBFA2T3 CBFB KNL1 LIAT1 RUNX1T1 SPMIP10 TRIB3
Column: leu201669x4.xls-Sheet1-Supplementary_Table_S3_Genes_analyzed_by_targeted_capture_approach_in_APL_frequency_cohort
Caption: Click here for additional data file

Genes (50): CBL CBLB CBLC CDH20 CDX2 CEBPA CEBPB CEBPE CENPF CEP290 CHAC1 CHIC2 CHID1 CHST5 CIITA CLSTN2 COL11A1 COL22A1 COL5A2 CSMD1 CSMD2 CSMD3 CTCF CTSL CUL3 CYP11B2 CYS1 DAXX DCHS2 DDX10 DDX41 DDX60 DECR2 DEK DENND5B DHX15 DHX34 DHX57 DIS3 DMD DNAH17 DNAH7 DNAH9 DNMT1 DNMT3A DNMT3B DOT1L DUSP14 EGFLAM MUCL3
Column: leu201669x4.xls-Sheet1-Unnamed_1
Caption: Click here for additional data file

Genes (50): ACSL6 ADGRF4 ARHGAP26 EIF2B3 ELANE ELF4 ELL EP300 EP400 EPHA2 ETV5 ETV6 EXD3 EZH2 FAM81B FANCA FANCB FANCD2 FANCE FANCF FANCG FANCI FANCL FANCM FAT1 FAT2 FAT3 FAT4 FBXW7 FLT3 FMN2 FN1 FNBP1 FOXO3 FREM2 GABBR2 GAS7 GATA1 GATA2 GATA3 GBP4 GFI1 GMPS GPHN GPRIN3 GRIP2 GRM8 MECOM SACK1H ZFPM1
Column: leu201669x4.xls-Sheet1-Unnamed_2
Caption: Click here for additional data file

Genes (49): CLP1 GTSE1 HERC1 HERC2 HIF1A HIP1 HK1 HK2 HK3 HLA-DRB1 HOXA11 HOXA13 HOXA9 HOXC11 HOXC13 HOXD11 HOXD13 HRAS HSPA12B HUWE1 HYDIN IDH1 IDH2 IDH3B IFITM5 IGSF8 IKZF1 IRF1 JAK1 JAK2 JAK3 JAKMIP1 JARID2 KAT6A KCNH5 KDM5A KDM5B KDM5C KDM5D KDM6A KDM6B KDM8 KHDRBS2 KIT KLF4 KRAS MNX1 NEXMIF RELCH
Column: leu201669x4.xls-Sheet1-Unnamed_3
Caption: Click here for additional data file

Genes (47): AFDN AFF1 FOXO4 KDM1A KMT2A KMT2C KMT2E KRT36 KRT76 KRTAP9-2 KTI12 LASP1 LCK LEF1 LPL LRBA LRP1 LRRC15 LRRC4C LSR LUC7L2 LYN MAP2K3 MAP3K4 MAP3K9 MAP4K3 MAX MEGF8 MGA MIA3 MLF1 MLLT1 MLLT10 MLLT3 MLLT6 MLPH MN1 MPL MRTFA MSH4 MSH6 MSI2 MTNR1B MUC16 MYBL2 MYC TET1
Column: leu201669x4.xls-Sheet1-Unnamed_4
Caption: Click here for additional data file

Genes (50): KAT6B MYCBP2 MYH11 MYO18B NCOA2 NCOR1 NCOR2 NDST2 NEFH NF1 NFE2 NNT NOD1 NOTCH1 NOTCH2 NOTCH3 NPM1 NRAP NRAS NSD1 NUMA1 NUP214 NUP98 NYX OR8S1 ORC2 P2RY2 PAM PARM1 PAX5 PCDHA4 PCDHA7 PCDHB16 PCLO PER1 PHF6 PHF8 PIGL PIRT PLIN4 PLPP3 PML POLE PPP1R12B PROSER1 PRPF40B PRRX1 PSIP1 PTEN SEPTIN5
Column: leu201669x4.xls-Sheet1-Unnamed_5
Caption: Click here for additional data file

Genes (50): KAT6A PTPN11 PTPRB PTPRD PTPRG PTPRN PTPRT RAB20 RABEP1 RAD21 RARA RBM15 RBM39 REG3G RPGRIP1L RPL22 RPN1 RUNX1 RUNX2 RUNX3 S1PR1 SBDS SDR42E1 SEMA3E SEPTIN6 SET SETBP1 SETD1B SETD2 SF1 SF3A1 SF3A3 SF3B1 SF3B2 SF3B3 SF3B6 SH2B3 SH3GL1 SH3TC1 SHANK1 SHANK3 SHROOM2 SIX3 SLC6A20 SMAD4 SMC1A SMC1B SMC3 SORBS3 SRSF3
Column: leu201669x4.xls-Sheet1-Unnamed_6
Caption: Click here for additional data file

Genes (48): ABI1 KMT5B NSD3 RBSN SPI1 SRSF2 ST7L STAG1 STAG2 STAG3 SUPT5H SUV39H2 SYK TCHH TDRD3 TEK TET1 TET2 TET3 TIE1 TLL1 TOP1 TOP3B TP53 TP53BP1 TRIM24 TRIM69 TRIP11 TTN TYRP1 U2AF1 U2AF2 UBXN11 USP1 USP9X WAC WT1 XIRP1 XIRP2 ZAN ZBTB16 ZFP92 ZNF548 ZNF586 ZNF878 ZP3 ZRSR2 ZSWIM5
Column: leu201669x4.xls-Sheet1-Unnamed_7
Caption: Click here for additional data file

Genes (45): ABCA7 ARID1A ARID1B BCR CBLC CEBPE CENPF DNMT3A ETV6 EZH2 FANCA FANCM FLT3 HK3 HUWE1 KCNH5 KIT KMT2B KMT2C KMT2D KRAS LRP1 LRRC4C MLLT6 MSH6 MYCBP2 NF1 NRAS NUMA1 PML PTPRT RARA RUNX1 RUNX1T1 SETD1B SF1 SF3A3 SF3B1 SRSF3 TET1 TET2 TET3 TP53 USP9X WT1
Column: leu201669x7.xls-Sheet_1-Supplementary_Table_S6_Validated_somatic_mutations_in_targeted_sequencing_of_APL_frequency_cohort
Caption: Click here for additional data file

Paper: PMC4972641
